Paper: PMC5554380
Source: Rummagene, which extracts columns of genes from supplementary tables. Genes are given as human symbols even where the study used another organism, and not in the table's order.

Column: DataSheet2.xlsx-2_Expression_analysis-Unnamed_1
Caption: ASD patients on two public repositories, GEO (Gene Expression Omnibus) DataSets (Edgar et al., **2**)  Data from network expression analysis  Click here for additional data file
Genes (42): NR1H2 E2F1 AHR PPARGC1A VDR HDAC2 NR2C1 NR3C2 CIB1 PPARD THRA POLR2A JUN NR3C1 CCDC85B CTBP2 KAT2B CBL ZAP70 YWHAQ CSE1L DNMT1 CD3E TAF1 RXRB RXRA FCGR3A ARPC3 PHF8 STAT3 NRIP1 CHD2 XPO1 CDK8 CD4 MAP3K7 CTBP1 APP RARA LCK CD247 ESR1

Column: DataSheet2.xlsx-3_DE_node_genes_in_blood-Unnamed_1
Caption: ASD patients on two public repositories, GEO (Gene Expression Omnibus) DataSets (Edgar et al., **2**)  Data from network expression analysis  Click here for additional data file
Genes (12): NR1H2 TAF1 CD3E ZAP70 CCDC85B CTBP1 CIB1 RARA STAT3 PHF8 LCK MAP3K7

Column: DataSheet5.xlsx-1_Node_genes-Node_Gene_Symbol
Caption: using GO, DO, KEGG, and Reactome gene annotation databases (Supplementary Figures 2–4). Supplementary File **5**  Data from network functional analysis  Click here for additional data file
Genes (84): MAGEA10 XPO1 E2F1 RXRA TEX11 ESRRA HDAC2 CD3E PHF8 CD247 CBL CD9 MAP3K7 ZAP70 CTBP2 NRIP1 FHL1 CSE1L PPARA ESR1 AR KAT2B CDK8 FCGR3A PPARGC1A CD38 ESR2 TULP3 ZNF143 ARPC3 BRCA1 THRB STAT3 CCDC85B YWHAQ ESRRB KPNB1 PPARG CTBP1 NR3C1 TAF1 CIB1 HDAC3 JUN AHR HDAC1 CARM1 EP300 PPARD RXRB NR1H3 SRF CEP70 YWHAH CD4 HDAC5 REST LCK TNFRSF14 NR3C2 NR5A1 PRMT1 NR1H2 RARA NR2C1 ZNF366 NR5A2 APP RAD21 HNF4A DNMT3B LDOC1 CHD2 VDR PECAM1 NR0B1 ESRRG POLR2A DNMT3A RORB ACTN2 THRA DNMT1 TRAF2
